Paper: PMC11993945
Source: Rummagene, which extracts columns of genes from supplementary tables. Genes are given as human symbols even where the study used another organism, and not in the table's order.

Column: 40246_2025_744_MOESM7_ESM.xlsx-genePathway-Gene
Genes (528): SMOX, CTNND1, BRCA1, BMP8B, HLA-B, SYNGAP1, ITGB4, RASA2, TSC2, ATG4C, FRMD6, SOX2, SMAD2, EZH2, SETD1B, IKBKB, BCL2L11, CSHL1, MAP2K3, TANK, PHC3, RSPO1, HNF1A, ZFYVE9, RASGRF2, ATG3, SLC2A14, IKBKG, TCF21, NFKBIL1, BMP2, NLK, SMAD5, CCNA2, FADD, SAV1, AMER1, OXER1, SOAT1, SLC2A2, CDKN2B, RPS6KB1, HRAS, EP300, SLC2A6, TEAD3, NLRP2, MTOR, NFKBIE, SLC2A7, PDPK1, MYD88, SLC2A1, SOS2, TLN2, TONSL, ATF2, RPS6KA1, LMNA, STK11, MAX, SMO, NOTCH1, CREB5, GLI1, TCF7, BECN1, MAPK3, RARA, CASP2, BRD8, AKT1, CHKA, FRMD3, RASA3, AXIN1, TRAF6, SOX7, F2R, CEBPB, JAK1, MAP2K7, SOX18, CDKN1A, SOS1, HNF4A, DDR1, TCF19, BMP6, SMAD4, FZD10, GCFC2, BCL2, CCND1, LATS2, ITGA8, BRIP1, SHC1, LGR4, FZD5, LRP5, ITGB2, BMP1, ITGA2, APAF1, ITGA7, HIPK2, YY1AP1, TEAD2, HKDC1, MAPK8, ITGAX, MRPL28, ROS1, RAPGEF1, FZD6, GAB2, BMP7, DIO2, FRMD4B, PHC1, FANCL, POLD1, CTNNB1, TGFBR2, DOT1L, PAK1, DFFA, TCF24, TRAF3, BAD, ERBB2, TAB2, MAFK, RB1, CASP7, AGFG1, HES1, RASGRF1, CD82, STK36, KMT2A, MAPK14, EEF1E1, SLC2A10, PTPA, PTCH1, GCK, NRAS, CAMK2B, CDK4, ITGA5, BCL2L1, SMAD7, CHEK2, RAF1, CDH1, PITRM1, ZBTB17, CDK9, MAP3K3, BMP5, CDON, EIF4EBP1, GATD3, RNF43, FAT4, E2F6, SQSTM1, DNMT3B, BMP10, TCEAL1, BRCA2, CCNA1, ULK1, CDK7, TGFB1, FANCG, LAMTOR3, TPPP2, CCND2, TFAM, PALB2, SMAD1, ABL1, SRC, ATG4A, FZD4, PAG1, PMAIP1, PHC2, ATM, OPN1LW, LGR6, APC, ZEB1, BMP4, SOX11, FURIN, RAPGEF3, DIABLO, LEF1, BOC, CASP9, CREB1, BMP8A, SMURF1, PSEN2, RALB, HK3, RASGRP1, FOS, ACOD1, FZD2, LAMTOR1, ATG13, TCF20, NBN, ATG4B, RAB40B, ATG12, CREBBP, ATG7, ANTXR1, PCBD2, FANCF, CDK2, CD44, GPBAR1, E2F8, SOX1, KCNH4, NXT1, TAB3, SOX10, MAP4K4, RSPO3, ASAH1, UBE3A, BMPR1B, FANCM, PCBD1, PKM, IL1R1, SMAD9, EPAS1, FANCC, FRMD4A, SIRT1, ATR, MOB1A, DNMT3L, ITGB1, ATG4D, AHSA1, CDKN2C, ARHGAP26, RASAL3, TCF4, AIMP2, FZD3, ITGB7, CBL, RAD52, CTNNBIP1, CDKN2A, NOP2, FRMD7, BAX, GSK3B, NFE2L1, NOTCH4, NFKB2, ITGA4, MERTK, RIPK1, JAK3, CRK, FZD1, PKN1, BMPR1A, IL23A, FANCB, ITGA2B, DVL1, NFKBIA, DVL3, ITGA10, MAP2K1, TCF23, KMT2B, GPI, ZNF354A, SIN3A, IRAK1, CCNH, BBC3, KRAS, TET3, BRAF, FANCI, E2F7, CNKSR1, E2F1, MAP2K2, CHUK, HAT1, ITGAM, CFLAR, TAFAZZIN, DAB2IP, KNDC1, E2F4, SERPINA2, PDK1, TSC1, PARP1, SRY, CDCA7L, ILK, RAD51, B4GALNT2, ELK1, FRMD1, SOX15, KDM6A, RBL1, DNMT3A, JUN, ITGA1, LRPAP1, SOX6, SMURF2, RASA1, HDAC9, CASP10, CREB3, WNT5A, PTEN, RAB8A, IDH1, TET1, SOX13, PSMD9, ITGB8, LATS1, STK3, DFFB, CASP3, FZD7, ITGAV, PSEN1, PRKAA2, PTGDR, FRMD8, VHL, MAPK1, FASN, FOXO3, FOXO1, HK2, PTPN6, NFKB1, BMP3, SMAD3, TP53, LMNB2, KMT2D, KIF7, RASGEF1C, RASGEF1A, TET2, ITGAL, FANCA, ITGAD, ITGA11, SLX4, RB1CC1, BMP15, LDHA, TEAD1, PIGU, SOX8, RHO, IDH2, NUMB, BRD4, CDC25C, DVL2, TCF3, RALGDS, RHOD, FANCE, PTK2, RPAIN, ATG14, HIF1A, RSPO2, E2F2, APBB1IP, HK1, HNF1B, SOX12, AIFM1, ATRAID, KMT2C, FZD9, AURKA, RHEB, DBF4, PTPN11, ITGA9, SLC2A13, ITGA6, BECN2, SLC2A3, CHEK1, CAD, DR1, MAP2K6, NOTCH2, ZNRD2, SOX5, WWTR1, EPHB2, CASP8, PIK3CA, E2F3, ARHGEF3, TLN1, TCF12, MDM2, SLC2A9, SUB1, MYC, GRB2, ALK, MAP3K14, RALA, GAB1, FOXO4, TCF15, FOXO6, NFKBIB, IRS1, ITGA3, NOTCH3, SLC2A4, TCF25, SOX30, SLC2A8, CREB3L4, CDK6, FAS, BMPR2, CCNE1, TRAF2, FZD8, ADAM17, CASP6, CDC25A, RICTOR, YWHAQ, CDKN2D, FRMD5, SOX4, SMARCA1, SOX17, FANCD2, MST1, MTTP, ZNF197, SOX9, TEAD4, PRRT2, PRKDC, IFI27, LGR5, KSR1, RSPO4, MARK2, SOX21, NF1, SLC2A12, CCNB1, ITGB6, GSK3A, WWC1, JAK2, RASAL2, CTNNA1, TAB1, CRADD, BAK1, ASH1L, GARS1, RALBP1, ATG5, CDC42, LMNB1, BID, CDK1, SAR1A, STK4, WNT1, BIRC2, SETD1A, BIRC3, RASGEF1B, RASA4, EGFR, TRADD, RASAL1, LRP6, SIN3B, E2F5, KMT2E, SLC2A11, FRMPD1, TGFBR1, RASA4B, SOX14, ITGB3, SMAD6, SOX3, ITGAE, RBPJ, ITGB5

Column: 40246_2025_744_MOESM9_ESM.xlsx-Single-Marker
Genes (356): KDM5D, MRPS24, ARF5, AGK, CNOT4, ZFYVE16, GALC, NDUFB2, CEACAM18, PNPLA5, FKBP4, FXYD5, MYO9A, FAM131C, ARHGEF5, MPHOSPH9, BTBD7, CDK13, SLC66A1, MRTO4, CCDC124, TMEM176A, TEKT5, ISOC2, KMT2C, UQCRC1, GLP2R, NISCH, ANAPC4, EIPR1, NXPE1, EPN3, PML, ARHGAP31, OR13C8, NOP14, CALCOCO1, MAP2K3, EVC, UBE3C, SLC45A2, EPN1, NCKAP5L, CHI3L2, SS18L2, CASC3, NADSYN1, SACK1F, NNAT, CYFIP2, MON2, PCDH15, QPCTL, PHLDB1, AKR1C8, WDR18, CRAMP1, CDC42BPG, IBSP, PACC1, CFLAR, MAMLD1, STAG3, POLDIP2, GPM6B, ANOS1, RIPOR3, ACOX3, MYCBP2, TMEM119, PHF20, MYLK, SLC24A5, DELE1, NBAS, ARID1A, POLR2J, FAM184B, ARFGEF1, SDCCAG8, PM20D1, VPS33B, ADAT1, TP53, SLC7A14, TLL1, SELE, GRIN3B, REV3L, ELOVL5, ERO1B, OR13D1, SLC2A3, CDK17, VPS50, ZNF800, FUCA2, IFT88, DOCK2, SPDL1, ZNF839, MTFR1, MAEA, OR11H4, RGPD3, PIK3CB, OR13C5, AP3D1, PARP3, SOX8, BCLAF1, OAF, SLC10A6, RNF4, CD38, BOD1L1, CALCRL, GRN, LAP3, LUZP2, ZNF777, INSRR, CD99, ZC3H11A, PRDM6, ANLN, BTN3A1, OFD1, RUFY3, ZNF202, ATP2C1, ABCF2, ALG9, STRAP, CLEC12A, TRAF1, H1-2, BAK1, ATP1A2, SPATA7, BRD8, RABEP1, KCNH2, PHLPP2, THSD7A, TSPOAP1, TNFRSF10A, LCA5, PPP2R2C, HLA-DRB5, ADH1B, EPB41L4A, AASS, PDK4, GPATCH1, CTSH, AP3S1, HS3ST1, PGR, CREBBP, CAPN1, ZNF532, UTP25, CLEC18A, THUMPD1, USP28, SEC61A1, ATG2B, CDC27, RTF2, ARAP2, CYP46A1, TYMP, CLPTM1L, SH3BP2, VPS13D, FAS, ARHGAP42, HEATR5B, FAM220A, TP53RK, POLD1, WDR1, ZW10, TTC27, WFS1, SLC25A39, PSMC4, ASPM, RAD52, PMS1, FAM76B, SLAMF1, RELT, MCM10, RLN2, VSIG2, IKZF2, MRE11, CACNB1, MAN2A2, MYOC, LRRC7, SYNE2, RB1CC1, RECQL, BUB1B, FNIP2, ZNF641, HIPK2, METTL24, IFFO1, SLC38A10, MSANTD3, SH2B3, TENM1, KRTAP25-1, COL11A1, DCBLD2, TTN, ZBTB11, NOX1, BICRA, ATOSA, PARP12, MAP4K3, CPA1, TNFRSF1A, TBC1D23, CACNA2D2, AKAP11, TBC1D22A, BID, MIGA2, MED17, DCN, NIPAL3, REXO2, SH3YL1, FGFR3, CRMP1, TMEM161A, APOL3, PRKCH, CCDC32, ZRANB1, MRPS33, BMAL2, LUC7L, NDUFB4, FLNB, BORCS8-MEF2B, FLT4, PSD, HADHB, GIPR, NRIP2, FHIP1B, ARID4A, ARHGAP6, TRARG1, HMCN1, MCHR1, SPAG4, TPR, FHL1, IYD, NUB1, RPL18, INPP4A, FECH, PI4K2B, TACC3, TARBP1, ADAMTS9, OR2D3, BEST2, SLC13A2, PUM2, AP2S1, MFAP3, CP, GNA15, RTEL1, SNAI2, ZC3HC1, PRODH, RPL26L1, ZNF112, AKIP1, SMARCD3, C1orf105, EIF3F, DLEC1, PSMA4, FBLN2, COL9A2, TBXAS1, CALCR, KATNIP, CARMIL3, TYR, TLR1, PIK3C2A, KNL1, IL36A, KDM7A, AHNAK2, SCN4A, RBM6, MNAT1, ADD1, SUGP2, ATXN3, NALF2, PKD1, RBM5, YTHDC2, AHRR, RRP12, MTMR2, CCAR1, OCA2, CLK1, CC2D2A, NOX4, RNH1, CRLF1, CUL1, MAN2B2, TRPM3, ANKRD44, IFT74, NOP16, CRY1, AFAP1, TOMM34, SEL1L3, SLK, PROM1, HIVEP2, ZDHHC6, KRI1, HGF, CTSA, LETMD1, KRIT1, POLQ, AP5M1, RBM7, LYPLA2, ELN, FAM13B, SLC6A16, ANKIB1, UBA6

Column: 40246_2025_744_MOESM9_ESM.xlsx-Single-Gene_Symbol
Genes (19): PIK3CB, TPR, BUB1B, ELN, PML, FAS, ARID1A, TP53, RGPD3, POLD1, FGFR3, CREBBP, FBLN2, BCLAF1, SH2B3, FLT4, PMS1, POLQ, RABEP1

Column: 40246_2025_744_MOESM9_ESM.xlsx-SingleSelected-Marker
Genes (65): BRD8, PGR, RLN2, GNA15, MAP2K3, CREBBP, ELN, PMS1, DOCK2, FECH, NNAT, PIK3CB, BCLAF1, RGPD3, NOX4, MRE11, REXO2, RTEL1, FAM76B, NXPE1, ZNF112, RABEP1, MIGA2, SH2B3, KDM7A, PML, UTP25, TPR, USP28, BMAL2, SDCCAG8, SPDL1, ATG2B, CCAR1, ATP1A2, SLAMF1, PRODH, CCDC124, ATP2C1, AP3S1, NCKAP5L, FLT4, FBLN2, TRPM3, FAS, TYR, ZW10, POLQ, POLD1, ALG9, KNL1, MED17, AHRR, RBM7, TP53, MTMR2, PACC1, BUB1B, TTN, ARID1A, STAG3, SLC66A1, ATOSA, AHNAK2, HMCN1

Column: 40246_2025_744_MOESM9_ESM.xlsx-SingleSelected-Gene_Symbol
Genes (18): CREBBP, SH2B3, TP53, FBLN2, RGPD3, PIK3CB, TPR, FLT4, BCLAF1, RABEP1, POLD1, PMS1, FAS, PML, BUB1B, ARID1A, ELN, POLQ

Column: 40246_2025_744_MOESM9_ESM.xlsx-Multi-Maker
Genes (89): TP53, PRODH, SEMA4A, GATB, RLN2, IGSF3, PLXND1, KIF27, SERPINE1, NBPF10, SMAD4, HFE, TTN, C9orf152, VSIG2, PIGQ, TENM4, GIMAP2, LPL, CARD10, XRCC1, AHNAK2, MAPK4, SLC7A9, CTSH, APH1B, MYRFL, TDP1, DMD, HMCN1, PFKP, ZSCAN12, SP140L, DOCK2, ARAP3, ROBO1, YIPF1, GBP3, HECW1, TGM6, SGCZ, CEP63, GABRR2, MAP2K3, APOH, GPC1, PRCC, ELOVL4, BARD1, TNFRSF10A, SLC35D4, PACC1, ERO1B, AP3S1, MUC17, IBA57, ARL11, SEL1L2, IMMP2L, SLC5A11, TRPM3, PTPRD, CYP4A11, RFXANK, LSAMP, ARHGAP21, ITGA3, CASC3, TFAP2D, WDR18, ELOA, MPND, LIG3, TTC27, SPTBN4, RIPOR3, MAGEC1, TTC19, AGPAT5, GPHN, ZNF624, FHIT, TYR, DCC, SPRED1, PSG8, RAI14, SKAP1, ARID1A

Column: 40246_2025_744_MOESM9_ESM.xlsx-Multi-Gene_Symbol
Genes (9): PTPRD, GPHN, FHIT, ARID1A, BARD1, PRCC, DCC, TP53, SMAD4

Column: 40246_2025_744_MOESM11_ESM.xlsx-single-Gene_symbol
Genes (7): ATP1A2, LYPLA2, TP53, MRTO4, CTSA, DOCK2, ARID1A
